Paper: PMC5658382
Source: Rummagene, which extracts columns of genes from supplementary tables. Genes are given as human symbols even where the study used another organism, and not in the table's order.

Column: 41598_2017_Article_13021.nxml--PDE-Isoform
Caption: into account the apparent activation constant of PKA as determined in vitro (in the 0.**1**)  KM, Vmax and calculated absolute activity values for selected PDE’s: Table 1PDE1APDE1BPDE1CPDE2APDE3APDE3BPDE4APDE4BPDE4CPDE4DPDE8APDE8B
Genes (12): PDE1A, PDE1B, PDE1C, PDE2A, PDE3A, PDE3B, PDE4A, PDE4B, PDE4C, PDE4D, PDE8A, PDE8B
